Gene lists read by software from the paper's tables and supplementary files (Rummagene). Names were converted to human gene symbols, whatever the organism studied; row order is not kept.

Genes (1806): A1BG, A3GALT2, AANAT, ABCB6, ABCB9, ABCC3, ABCC6, ABHD16A, ABHD17A, ABHD8, ABTB2, ABTB3, ACADS, ACAN, ACAP3, ACD, ACKR1, ACKR2, ACOT2, ACOX2, ACP4, ACTL10, ADAMTS13, ADAMTS17, ADAMTSL5, ADAT3, ADCK2, ADCK5, ADCY3, ADCY4, ADCY6, ADGRB1, ADGRF3, ADGRV1, ADISSP, ADM, ADM2, ADM5, ADORA1, ADPRHL1, ADRB1, ADSS1, AFAP1, AFG2B, AGPAT2, AGRN, AGRP, AHRR, AIFM3, AJM1, ALDH16A1, ALDH1B1, ALDH4A1, ALK, ALKBH6, ALKBH7, ALOX12B, ALOX15B, ALPK3, ALX3, ALX4, AMDHD1, AMDHD2, AMH, AMN, ANAPC2, ANG, ANGPTL4, ANGPTL6, ANKDD1B, ANKLE1, ANKRD13B, ANKRD16, ANKRD2, ANKRD37, ANKRD39, ANKRD53, ANKS3, ANTKMT, AOC3, AP3B2, AP5Z1, APBA3, APOC2, APOE, APOL4, APOLD1, AREG, ARHGAP23, ARHGAP33, ARHGAP39, ARHGAP6, ARHGEF10L, ARHGEF17, ARHGEF19, ARHGEF37, ARHGEF4, ARMC5, ARMC6, ARSJ, ART1, ARVCF, ASCL2, ASGR1, ASIC1, ASIP, ASPNAT, ASPRV1, ASPSCR1, ASTL, ASTN2, ATAD3A, ATG2A, ATP1A3, ATP2C2, ATP5F1D, ATP8B3, AURKAIP1, AVPI1, AVPR2, AZU1, B3GALT6, B3GAT3, B3GNT7, B3GNT8, B3GNT9, B4GALNT3, B4GALNT4, B4GAT1, B9D1, BAD, BAHCC1, BAIAP2L2, BAIAP3, BAMBI, BARHL1, BATF2, BCAN, BCAS4, BEAN1, BEST4, BFSP1, BFSP2, BGLAP, BICDL2, BIK, BIRC5, BIRC7, BLACAT1, BLOC1S4, BOK, BOLA1, BOLA2, BOP1, BORCS6, BRAT1, BRD3OS, BRF1, BRICD5, BRME1, BRSK2, BSPRY, BTBD19, C10orf95, C11orf96, C15orf62, C16orf86, C16orf90, C17orf107, C17orf113, C17orf67, C19orf25, C19orf67, C1QTNF12, C1QTNF4, C1orf122, C1orf159, C1orf226, C2, C21orf58, C22orf15, C22orf23, C2CD4D, C2orf76, C2orf81, C3, C4A, C4B, C4orf50, C6orf132, C7orf57, C8G, C8orf58, C8orf82, CA12, CA4, CABLES1, CABP7, CACFD1, CACNA1A, CACNA1C, CACNA1H, CACNB3, CACNG1, CACTIN, CADM4, CALHM1, CALHM6, CAPN10, CAPN15, CARD14, CARD9, CASKIN1, CASKIN2, CASZ1, CATIP, CAVIN1, CAVIN3, CBARP, CBLN3, CBS, CBX2, CCDC102A, CCDC106, CCDC107, CCDC120, CCDC157, CCDC167, CCDC17, CCDC183, CCDC188, CCDC194, CCDC24, CCDC27, CCDC3, CCDC40, CCDC61, CCDC78, CCDC85B, CCDC87, CCDC88B, CCDC9, CCER2, CCHCR1, CCM2L, CCN3, CCN5, CCNF, CCR10, CCT6B, CD1E, CD248, CD320, CDC42BPG, CDC42EP4, CDCA5, CDH20, CDH24, CDHR5, CDK18, CDK3, CDKN1C, CDKN2A, CDPF1, CDT1, CEACAM16, CEBPD, CECR2, CEL, CELSR2, CELSR3, CEND1, CENPM, CENPN, CENPS-CORT, CENPX, CEP131, CEP170B, CERCAM, CERS1, CERS3, CES3, CES4A, CETP, CFAP119, CFAP157, CFAP184, CFAP410, CFAP46, CFAP73, CFAP99, CFD, CGN, CGREF1, CHADL, CHCHD10, CHD5, CHDH, CHGA, CHLSN, CHMP6, CHPF, CHRNA10, CHRNA7, CHRND, CHRNG, CHST13, CHST14, CHST2, CHST7, CHTF18, CIAO3, CIB3, CIDEB, CIMAP1A, CIMAP1B, CIMIP2A, CIMIP2B, CIROZ, CIT, CITED4, CKB, CKM, CLBA1, CLCN2, CLDN22, CLDN23, CLDN3, CLDN5, CLDN9, CLEC11A, CLEC18A, CLEC18B, CLEC18C, CLEC2L, CLIC3, CLIP2, CMPK2, CMTM5, CNIH2, CNKSR1, CNOT12, COL11A2, COL13A1, COL1A1, COL23A1, COL4A2, COL5A2, COL7A1, COL8A2, COL9A2, COL9A3, COMMD3-BMI1, COMMD4, COMTD1, COQ10A, COX7A1, COXFA4L2, CPAMD8, CPLANE2, CPLX1, CPNE6, CPNE7, CPTP, CPXM1, CRACDL, CRACR2B, CRAT, CRB2, CRB3, CRELD2, CRIP3, CRLF1, CROCC, CROCC2, CRYM, CSDC2, CSMD1, CSNK1A1L, CSPG4, CTF1, CTIF, CTRC, CTU1, CTU2, CUEDC1, CUX2, CXCL3, CXCR3, CYB561, CYP11B1, CYP17A1, CYP26C1, CYP27A1, CYP27B1, CYP2D6, CYP2F1, CYP4F12, CYP4F22, D2HGDH, DAB2IP, DAGLA, DALRD3, DBN1, DBNDD1, DCANP1, DCST1, DCST2, DCXR, DDAH2, DDT, DDX51, DECR2, DEFA1, DEFA1B, DEFA3, DENND6B, DGAT1, DGCR6L, DHRS4L2, DIPK1B, DIPK2B, DISP2, DISP3, DLGAP1, DLGAP3, DLK2, DLL1, DLX4, DMPK, DNAAF1, DNAAF2, DNAAF5, DNAAF8, DNAH2, DNAI2, DNASE1L2, DNLZ, DNM1, DNMT3B, DNPH1, DOC2A, DOCK6, DOHH, DOK4, DOK7, DPEP3, DPM3, DPYSL4, DQX1, DRC4, DRD4, DTYMK, DUS3L, DUSP2, DUSP23, DUSP8, DYNC2I2, DYNLT2, DYNLT4, EARS2, EBF4, EBI3, EBNA1BP2, EBPL, ECHDC2, ECHDC3, ECI1, EEF1AKMT4, EFEMP2, EFNA1, EFNA4, EFNB1, EGFL7, ELANE, ELMO3, ELP5, EMID1, EMILIN1, EMX1, ENDOG, ENDOV, ENKD1, ENO3, ENTPD8, ENTREP3, EPAS1, EPHA2, EPHB3, EPHX4, EPN3, EPOR, EPPK1, EPS8L1, ERFL, ERICH6, ESPN, ESRP2, ETNK2, ETV2, ETV7, EVA1B, EVI5L, EVPL, EXD3, EXOC3L1, EXOC3L2, EXOSC4, EXTL1, F12, F2RL3, F7, F8A1, F8A2, F8A3, FAAH, FAAP100, FAAP20, FABP6, FAHD1, FAM124A, FAM149A, FAM174A, FAM174C, FAM178B, FAM184B, FAM186A, FAM20C, FAM222A, FAM228A, FAM229A, FAM240C, FAM246A, FAM246B, FAM50B, FAM53A, FAM90A1, FARP1, FASN, FBF1, FBLN2, FBXL12, FBXL14, FBXL15, FBXL18, FBXL19, FBXL6, FBXL8, FBXW9, FCGBP, FCRLB, FCSK, FDX2, FDXR, FFAR3, FFAR4, FGF17, FGF22, FGFR1, FGFR4, FGFRL1, FHAD1, FKBP2, FLRT1, FN3K, FNDC10, FNDC11, FOLR2, FOLR3, FOSB, FOXC1, FOXD1, FOXD2, FOXD4, FOXD4L1, FOXD4L3, FOXD4L4, FOXE1, FOXO6, FOXP3, FREY1, FRMD8, FRS3, FSCN1, FSCN2, FSTL3, FSTL4, FUCA1, FUOM, FUT1, FUT7, FUZ, FXYD7, FZD1, FZD8, FZD9, G0S2, GADD45A, GADD45G, GADD45GIP1, GAL3ST2, GALE, GALK1, GALNT14, GALNT8, GALNT9, GARIN5A, GAS2L1, GATA6, GCHFR, GDF15, GEMIN7, GET4, GFER, GFRA2, GGN, GGT5, GGTLC2, GHDC, GIPC3, GJB3, GJC2, GJD3, GLI4, GLIS2, GLP1R, GLRA1, GLS2, GLTPD2, GNAO1, GNB1L, GNG14, GNRH2, GP1BB, GP9, GPBAR1, GPC1, GPER1, GPR137, GPR137C, GPR150, GPR152, GPR153, GPR162, GPR17, GPR173, GPR20, GPR25, GPR37L1, GPR88, GPRC5C, GPRC5D, GPRIN1, GPT, GPX3, GRAMD1B, GREB1, GREP1, GRIFIN, GRIK5, GRIN2C, GRIN2D, GRIN3B, GRM2, GSDMD, GSTZ1, GTPBP3, GTSE1, GUCY2D, H1-7, H2AB1, H2AB2, H2AB3, H2AC14, H2AC15, H2AC25, H2AX, H3-4, H3C13, H3C14, H3C15, H3C2, H3C3, H3C6, H3C7, H3C8, H3Y2, H4C1, H4C9, HAAO, HACL2, HAGHL, HAPLN3, HAS1, HASPIN, HAUS8, HBEGF, HBM, HBQ1, HCN2, HCRTR1, HDAC10, HDAC11, HDGFL2, HELZ2, HES4, HES6, HEXD, HEXIM2, HGH1, HHIPL1, HID1, HIGD1C, HLA-DRB5, HLA-G, HLX, HMG20B, HOMER1, HOMER3, HOOK2, HOXA3, HOXB2, HOXB9, HPD, HPN, HPS6, HRAS, HRH3, HROB, HS3ST3A1, HSD11B1L, HSF2BP, HSF4, HSFX3, HSPA12B, HSPA2, HSPB9, HSPBP1, HSPG2, HUS1B, HYAL2, HYAL3, ICAM4, ICAM5, IDI2, IDUA, IER5L, IFI27L2, IFI6, IFITM5, IFRD2, IFT140, IFT27, IGF2, IGFALS, IGFBP2, IGFBP4, IGFLR1, IL17C, IL17D, IL17RC, IL27, IL4I1, ILDR1, INAFM1, INAVA, INHBB, INKA1, IPO4, IPPK, IQCK, IQUB, IRAK2, IRF2BP1, IRF7, IRGC, IRS2, ISG15, ISL2, ISOC2, ISYNA1, ITGA3, ITGA7, ITGB1BP2, ITGB4, IZUMO4, JAKMIP3, JDP2, JMJD8, JOSD2, JSRP1, JUN, KANK3, KATNB1, KAZN, KBTBD12, KCND1, KCNE5, KCNG2, KCNG3, KCNH2, KCNH3, KCNK13, KCNK17, KCNK5, KCNK7, KCNMB4, KCNN1, KCNQ4, KCNT1, KCNV2, KCP, KCTD1, KCTD17, KHK, KIF18B, KIF19, KIF26A, KIFC1, KIFC2, KIFC3, KIR2DL4, KIRREL2, KIRREL3, KISS1R, KLC3, KLF1, KLHDC7A, KLHDC8B, KLHDC9, KLHL17, KLHL30, KLHL31, KLHL34, KLK14, KLLN, KMT5C, KNDC1, KPTN, KRABD3, KREMEN2, KRT18, KRT5, KRT81, KRTAP10-1, KRTAP10-11, KRTAP10-2, KRTAP10-8, KRTAP10-9, KRTAP12-3, KRTAP12-4, KRTAP16-1, KRTCAP3, LAG3, LAGE3, LAMA5, LAMB2, LAMB3, LBX2, LCNL1, LDHD, LEFTY1, LENG9, LGALS3BP, LGALS9B, LGR4, LGR6, LIME1, LIMS2, LIN37, LIN7B, LINGO3, LINGO4, LKAAEAR1, LLGL1, LMNA, LMNTD2, LMTK1, LMTK3, LOC114841035, LOC122526780, LOC127814297, LOC128071544, LOC128092246, LOC128092252, LOXL1, LOXL2, LRFN1, LRFN3, LRFN4, LRP3, LRP5, LRRC14, LRRC14B, LRRC24, LRRC26, LRRC3, LRRC45, LRRC46, LRRC4B, LRRC56, LRRC61, LRRC75B, LRRN4, LRTOMT, LRWD1, LSM7, LSMEM2, LTBP4, LTC4S, LY6E, LYPD3, LYPD8, LZTS1, LZTS3, MACROD1, MADCAM1, MAFA, MAFB, MAFF, MAGIX, MAMDC4, MAP1LC3A, MAP1S, MAP3K10, MAP3K15, MAP3K6, MAPK11, MAPK12, MAPK8IP2, MARCO, MARVELD1, MARVELD3, MAST1, MBD3L3, MBLAC1, MCAM, MCCD1, MCRIP1, MCRIP2, MDK, MED16, MED30, MEF2B, MEGF6, MELTF, MEOX1, MESP1, METRN, METTL26, MEX3B, MEX3D, MFSD12, MFSD6L, MGAT3, MGAT5B, MIB2, MICALL2, MIEF2, MIIP, MIOX, MISP3, MMP11, MMP14, MMP15, MMP17, MMP23B, MMP9, MN1, MNMIP1, MOSPD3, MOV10L1, MPL, MPND, MRC2, MROH1, MROH6, MROH8, MRPL12, MRPL41, MRPL53, MRPL55, MRPS12, MRPS26, MS4A4E, MSANTD1, MSC, MSH4, MST1R, MT1X, MT2A, MTARC2, MTCL1, MTFP1, MTLN, MTSS2, MUC1, MUC5B, MUSTN1, MVB12A, MVD, MXD3, MXRA8, MYBPC3, MYH7B, MYL5, MYO15A, MYO7A, MZT2A, NAALADL1, NACAD, NAGPA, NAGS, NAPRT, NAPSA, NAT14, NAV2, NBL1, NCBP2AS2, NDOR1, NDUFAF8, NDUFB7, NDUFS7, NDUFS8, NECAB2, NECAB3, NECTIN1, NECTIN2, NEFH, NELFB, NEU4, NEURL1B, NEUROD2, NFKBID, NFKBIL1, NGEF, NGFR, NHERF2, NHERF4, NHLRC1, NHLRC4, NHSL3, NICOL1, NKAPL, NKPD1, NKX6-2, NLGN2, NLRP6, NLRP7, NMB, NME3, NOA1, NOC4L, NOG, NOL3, NOS1AP, NOS3, NOTCH3, NOTCH4, NOXA1, NPAS1, NPBWR2, NPDC1, NPHP4, NPIPA6, NPR3, NPTX2, NR2C2AP, NR2F6, NR4A1, NRBP2, NRIP2, NRM, NRTN, NT5DC2, NT5M, NTHL1, NTN1, NTN3, NTN5, NTNG2, NTRK1, NTSR1, NUAK1, NUBP2, NUDT10, NUDT16L1, NUDT18, NUDT22, NUDT8, NUMBL, NUPR1, NYAP1, NYX, OAF, OBSL1, ODAD1, OGFOD2, OLIG1, OMP, OPLAH, OPRL1, OR5C1, OSCAR, OSGIN1, OSM, OTX1, OVCA2, OVOL3, OXCT2, OXT, P3H2, P3H3, P3H4, P4HA2, PACSIN1, PACSIN3, PAFAH1B3, PAK4, PALD1, PANO1, PANX2, PAOX, PAQR4, PARD6A, PARD6G, PARP10, PBLD, PBX4, PC, PCARE, PCBP3, PCDHGA1, PCOLCE, PCP2, PCSK1N, PCSK4, PDCD1, PDCD2L, PDE1B, PDE2A, PDF, PDGFB, PDIA2, PDLIM4, PDZD7, PEAK3, PEX11G, PEX14, PEX16, PEX39, PEX6, PGA3, PGA5, PGAM2, PGBD5, PGBDF, PGLS, PGP, PGPEP1, PGPEP1L, PHETA1, PHGDH, PHKG1, PHLDA2, PHLDA3, PHLDB3, PI16, PICK1, PIDD1, PIERCE1, PIF1, PIGQ, PIM3, PIMREG, PIP5KL1, PITX1, PKD1L1, PKMYT1, PKN3, PLA2G15, PLA2G2F, PLCD3, PLEKHD1, PLEKHG5, PLEKHH3, PLEKHJ1, PLEKHN1, PLIN1, PLIN5, PLPP1, PLPPR3, PLSCR3, PLXNA1, PLXNA2, PLXNB1, PLXNB3, PMM1, PNMA6A, PODNL1, PODXL2, POLD1, POLR1G, POLR2L, POLRMT, POMC, POMGNT2, POMT2, PORCN, POU5F1B, PPFIA3, PPIL6, PPL, PPM1N, PPP1R12C, PPP1R13L, PPP1R14B, PPP1R16A, PPP1R27, PPP1R35, PPP1R3F, PPP1R3G, PPP2R3B, PRAF2, PRCD, PRDM16, PRDM8, PRICKLE4, PRKAG3, PRKAR1B, PROB1, PROC, PROM2, PROSER2, PROZ, PRR15L, PRR19, PRR33, PRR36, PRR5, PRR7, PRRT2, PRRT3, PRSS1, PRSS22, PRSS27, PRSS36, PRSS53, PRSS57, PRSS8, PRTN3, PRX, PSD, PSEN2, PTCH2, PTCRA, PTDSS2, PTGDR2, PTGIR, PTH2R, PTK6, PTK7, PTPN14, PTPRCAP, PTPRG, PTPRN, PTRH1, PTTG2, PTX3, PTX4, PUSL1, PWWP2B, PXDC1, PXDNL, PYCARD, PYCR1, PYURF, QPCTL, QPRT, QRFP, QRICH2, RAB20, RAB25, RAB26, RAB7B, RABAC1, RABEP2, RABGGTA, RAI14, RAMP1, RAMP3, RANGRF, RAPGEFL1, RAPSN, RARRES2, RASA4, RASA4B, RASL10A, RASSF7, RBM15, RCCD1, RCN3, RCOR2, RDH10, RDH14, REC8, RECQL4, REEP2, REEP6, RELL2, RET, REX1BD, RFNG, RFPL2, RGL3, RGS7, RGS9BP, RHBDD3, RHBDF1, RHBDL1, RHOXF2, RHOXF2B, RHPN1, RILP, RIMBP3, RIMBP3B, RIMBP3C, RIMS3, RIN1, RIPK4, RMDN3, RNASE10, RNASEH2A, RNF103-CHMP3, RNF112, RNF151, RNF207, RNF208, RNF215, RNF222, RNH1, ROM1, ROMO1, RPH3AL, RPP21, RPP25, RPP25L, RPS19BP1, RPUSD1, RRBP1, RRP9, RSPH6A, RTL8A, RTN4R, RTN4RL2, RTP5, RXFP4, RYR1, S100A1, S100A13, SAC3D1, SACK1D, SACK1F, SACK1H, SAMD11, SAMD14, SAP25, SAP30, SAPCD2, SARDH, SAXO3, SCAMP5, SCAND1, SCARF1, SCARF2, SCD5, SCFD2, SCN1B, SCNN1A, SCNN1D, SCO2, SCRIB, SCRN2, SCRT2, SCT, SCX, SDC2, SDC3, SDCBP2, SDF2L1, SDHAF1, SDS, SDSL, SEBOX, SELENOM, SELENOO, SEMA3B, SEMA3G, SEMA6B, SEMA6C, SEPTIN5, SERPINE1, SERPINE3, SERPING1, SESN2, SFRP2, SFRP5, SFTPB, SFTPC, SFTPD, SGCA, SH2B2, SH2D2A, SH2D4B, SH2D6, SH2D7, SH3RF3, SHANK3, SHC2, SHD, SHE, SHISA2, SHISA8, SHISAL2A, SHROOM1, SIGLEC1, SIGLEC11, SIGLEC15, SIK1, SIRT6, SIVA1, SIX5, SKOR1, SLC10A4, SLC13A3, SLC15A3, SLC16A8, SLC22A1, SLC22A13, SLC22A17, SLC22A31, SLC23A1, SLC25A10, SLC25A22, SLC25A34, SLC26A1, SLC27A1, SLC27A2, SLC27A5, SLC2A6, SLC2A8, SLC2A9, SLC33A2, SLC34A3, SLC35E4, SLC35G6, SLC39A13, SLC39A4, SLC39A5, SLC45A1, SLC45A2, SLC45A3, SLC47A1, SLC49A3, SLC4A11, SLC4A3, SLC52A2, SLC5A11, SLC5A2, SLC5A5, SLC66A1, SLC67A1, SLC75A1, SLC7A4, SLC9A3, SLCO4A1, SLIT1, SLX1A, SLX1B, SLX9, SMAD1, SMAD6, SMIM1, SMIM22, SMO, SMPDL3A, SMTN, SMTNL1, SNAI1, SNAPC4, SNORC, SNTA1, SNX21, SNX32, SOCS1, SORCS2, SOWAHC, SOWAHD, SOX10, SOX13, SOX15, SOX7, SPACA6, SPACDR, SPATA25, SPATA2L, SPATA31C2, SPATA31E1, SPATA31F1, SPATA32, SPATC1L, SPC24, SPDYA, SPHK1, SPINT1, SPIRE2, SPMIP1, SPMIP8, SPNS2, SPOCD1, SPRED3, SPRN, SPTBN5, SRCIN1, SRPK3, SRRM5, SSC4D, ST6GALNAC1, STAP2, STARD10, STARD5, STEAP3, STK32C, STOML1, SULT1A2, SULT2B1, SUPT20HL2, SUSD2, SUSD4, SV2A, SWSAP1, SYCE1, SYNM, SYNPO2L, TAC4, TAF11L10, TAF11L2, TAF11L5, TAF11L6, TAF11L7, TAF11L9, TAF6L, TAFA2, TAS1R3, TBC1D12, TBC1D24, TBC1D30, TBC1D3E, TBC1D3I, TBL3, TBX20, TBX6, TBXA2R, TCAP, TDRD12, TECTA, TEDC1, TEDC2, TEK, TEKT2, TEKTIP1, TELO2, TEN1, TEPSIN, TERT, TESMIN, TEX22, TEX54, TF, TFAP2E, TFPT, TG, TGFB1I1, TGM1, TGM4, THAP8, THBD, THEM6, TIE1, TIGD3, TIMM29, TJP2, TJP3, TK1, TLE2, TLNRD1, TLX2, TMC3, TMC4, TMDD1, TMED1, TMED6, TMEM102, TMEM119, TMEM121, TMEM129, TMEM132A, TMEM134, TMEM143, TMEM150B, TMEM158, TMEM160, TMEM161A, TMEM175, TMEM184A, TMEM191B, TMEM191C, TMEM198, TMEM200A, TMEM200B, TMEM201, TMEM204, TMEM217, TMEM225B, TMEM238, TMEM240, TMEM265, TMEM266, TMEM52, TMEM63C, TMEM72, TMEM74B, TMEM88, TMEM9, TMEM92, TMPRSS13, TMPRSS5, TMPRSS9, TMUB1, TNFRSF11A, TNFRSF12A, TNFRSF18, TNFRSF21, TNFRSF4, TNFRSF6B, TNK1, TNNI2, TNS2, TOGARAM2, TOMM20L, TONSL, TOR2A, TOR4A, TP53I13, TP53TG5, TP73, TPGS1, TPM2, TPPP, TPPP3, TPRN, TPSB2, TPSG1, TRADD, TREM2, TREML4, TREX2, TRIB3, TRIM16, TRIM46, TRIM47, TRIM50, TRIM54, TRIM7, TRIM73, TRIM74, TRIM9, TRIP6, TRNP1, TRPM5, TRPT1, TSEN54, TSKS, TSLIG3C, TSNARE1, TSNAXIP1, TSPAN10, TSPAN4, TSPAN9, TSPEAR, TSR3, TSSK6, TST, TTC22, TTC36, TTC39A, TTYH1, TUBA4B, TUSC1, UBAP1L, UBE2C, UBTD1, UCN, UFSP1, UNC5A, UNKL, UPK3A, UPK3B, UQCC3, USP43, UTF1, UVSSA, VAMP5, VASN, VIPR2, VMO1, VPS37D, VSIG8, VTN, VWA5B1, VWA5B2, VWA7, VWF, VXN, WASHC1, WDR18, WDR24, WDR38, WDR86, WDR88, WDR90, WDR97, WFIKKN1, WFIKKN2, WFS1, WHR1, WHRN, WNK2, WNK4, WNT1, WNT10A, WNT6, WTIP, WWTR1, XKR6, YDJC, YJEFN3, YPEL2, ZACN, ZBED1, ZBTB32, ZBTB42, ZBTB45, ZBTB46, ZBTB47, ZDHHC1, ZDHHC12, ZFPM1, ZFR2, ZGLP1, ZMAT5, ZMYND10, ZMYND19, ZNF174, ZNF177, ZNF205, ZNF213, ZNF219, ZNF264, ZNF324B, ZNF354A, ZNF354B, ZNF358, ZNF367, ZNF414, ZNF425, ZNF444, ZNF446, ZNF467, ZNF500, ZNF503, ZNF579, ZNF593, ZNF628, ZNF653, ZNF668, ZNF683, ZNF688, ZNF703, ZNF707, ZNF750, ZNF771, ZNF775, ZNF804A, ZNF837, ZNF853, ZNF865, ZNHIT2, ZNRD2, ZNRF1, ZSCAN10, ZSCAN18, ZSCAN20, ZSWIM4, ZSWIM9, ZWINT
Column: 12967_2024_5876_MOESM4_ESM.xlsx-hsa-miR-374a-5p-Unnamed_10; 12967_2024_5876_MOESM4_ESM.xlsx-hsa-miR-548aq-3p-Unnamed_10; 12967_2024_5876_MOESM7_ESM.xlsx-hsa-miR-5094-Unnamed_11; 12967_2024_5876_MOESM7_ESM.xlsx-hsa-miR-627-5p-Unnamed_10; 12967_2024_5876_MOESM7_ESM.xlsx-hsa-miR-548ar-3p-Unnamed_11; and 3 more

Genes (38): ABTB3, ACAN, ARHGAP23, ASTN2, CA12, CERS3, DLGAP1, DUSP8, EPAS1, FAM174A, FHAD1, FOSB, FOXD2, GADD45A, GRAMD1B, HOMER1, INHBB, IQCK, IRS2, LOXL2, MEX3B, MMP14, MSH4, NOL3, NPTX2, NUAK1, NUMBL, PDCD1, PPP1R3F, PTPN14, RDH14, SCD5, SHANK3, SMAD6, WWTR1, YPEL2, ZBTB46, ZWINT
Column: 12967_2024_5876_MOESM4_ESM.xlsx-hsa-miR-374a-5p-Unnamed_15; 12967_2024_5876_MOESM7_ESM.xlsx-hsa-miR-374a-5p-Unnamed_14

Paper: PMC11577717 (part 2 of 12)
